Gene lists read by software from the paper's tables and supplementary files (Rummagene). Names were converted to human gene symbols, whatever the organism studied; row order is not kept.

Genes (273): PSPH, HEATR1, IMP3, PA2G4, SLC12A9, MNT, CEBPB, URB2, MCOLN2, WNT10B, NEIL2, MRPS17, EXOSC5, ZNF511, PER2, POLR1C, SLC6A9, PPRC1, UBE2G2, PCK2, PFKP, TRIB3, ZNF239, FBL, BRIX1, ZNF296, PDCD2L, DNAJA3, CDCA7, PACSIN2, ZNHIT6, SLC25A19, PRKAR1B, SLC1A5, RHBDF2, RRP12, PIGW, UTP4, RAB3IL1, NPRL2, LRRC8D, NOL11, SLC25A15, UFSP1, GALNT18, ARHGEF2, RPL22L1, SLC5A6, CAD, ZP3, RRS1, PSAT1, SIGMAR1, BID, ZDHHC23, BCS1L, DPH2, PFDN6, DDX10, CHEK1, THNSL1, PUS7, WDR4, ZNF696, BZW2, GEMIN5, MRPS30, DLL3, RRP15, LGI2, DKC1, RABEPK, AGPAT5, TTF2, NOL3, PITPNB, IARS1, SLC29A2, IPO4, FLAD1, EPRS1, NSUN2, BOP1, PINX1, MTAP, SRFBP1, UCHL3, RDH13, ZNF335, SRM, PPAT, FAM86B1, TUB, DCAF4, RRP9, TAP2, DHODH, TXNDC5, POLR1E, TMEM120B, RIOK2, PNO1, DDX21, BUD23, WDR55, ZFAND1, TRMU, ADK, PTDSS1, LYRM4, NETO2, TTYH2, BHLHE40, AASDHPPT, TRMT61A, PRKDC, TMEM52, NIP7, MTHFD1L, BYSL, TFRC, TRIM25, PTPDC1, PUS7L, MRPS23, LYAR, ENTR1, OAF, RPIA, MIEF1, SLC38A1, TMEM43, RNF216, ZNF667, GOT1, PPAN, ATF5, HK2, YBX3, SLC39A14, RANBP1, ASNS, NLN, XPO5, RPP40, RUVBL1, YDJC, SIAH2, SLC31A1, WDR43, ALKBH2, JPH1, SLC35F2, NXT1, SLC29A1, CYB5D1, SYNCRIP, VGF, SURF6, SNU13, LPIN1, PFAS, ZNF593, WDR12, RCC1, MRPL34, REXO4, NR2C2AP, GART, HMBS, OTULIN, STUB1, SLC7A11, DNAAF5, SCARB1, RCL1, SLC7A1, LSM10, TEAD4, FERMT1, MRTO4, NABP1, DDIT3, PSMB10, PUS1, AIMP2, CCDC86, ULBP1, FAM81A, GAR1, QSOX2, IMP4, HDHD5, DDIT4, PRNP, SLC3A2, ELP2, ZNF485, UNG, SOX8, APEX1, GAL, TOMM5, RXYLT1, TOMM40, WDR36, YARS1, CHCHD4, TRMT1, TIMM44, TNPO2, RCN3, RCC2, PHB1, TTC27, FANCE, ADM2, UTP14A, TFB2M, ANKRD37, NPM3, ANGEL1, DUSP23, TIMM10, ECE2, CHAC1, COQ8A, GTPBP4, CEP83, MTERF3, CMTM7, CEBPG, GTF3A, PUM3, RFC4, STC2, NOL6, SLC1A3, NDUFAF2, POLR3K, BOD1, NIFK, AP4B1, DUS3L, NEMP1, PMM2, PAM16, ARMC6, NOP16, WDR74, LTV1, PAK1IP1, GLS, VARS1, COX10, PDSS1, MCRIP2, ALG3, ADCY3, CYCS, MAL2, TRIM61, MOCOS, POLR1G, GPT2, ADSL, FDX2, EBNA1BP2, PIM2, IPO5, LARS1, FASTKD4, MARS2
Column: 13046_2021_1843_MOESM2_ESM.xlsx-Sheet1-Gene
Caption: PCa cells (GSE51384), revealing 310 c-Myc mediated up-regulated genes (Fig. 1a and Additional file **2**)  Additional file 2: Table S2. c-Myc gene signature

Paper: PMC7866668
